Paper: PMC8264516
Source: Rummagene, which extracts columns of genes from supplementary tables. Genes are given as human symbols even where the study used another organism, and not in the table's order.

Column: SCI2021-6694299.nxml--Unnamed_2
Caption: Gene symbolIGFBP4FN1ANXA2MMP2TIMP2CHI3L1IL-8; CXCL8COL1A2COL6A1GSNACTN4LTFCFBINHBAPCOLCEIGFBP3NUCB1HIST1H4ACCL5ALBEFEMP2CALM2PDIA3BGNGDI2SERPINE2C1RCTSACLSTN1IL-6YWHAZCOL1A1ABI3BPCXCL6COL6A3HNRNPA1MIFTNFRSF11BQSOX1C3TIMP1CST3COL3A1ANXA1DCNPFN1THBS1MMP3VIMCXCL1LGALS1SPARCC1STXNLAMC1COL6A2CCL2NID1LIFVCLCXCL2CXCL3IL-11FLNAIGFBP6PTX3THBS2FBN1TFPI2LUMTMSB4XTMSB10TNFAIP6; TSG-6FSTL1IGFBP7HIST2H2BECALRMMP1ACTBPLS3VASNMDH2CALUEIF4HSH3BGRL3AEBP1COL12A1HSPA5PPIBCFL1ALDOAHSP90B1
Genes (90): CALU, ABI3BP, QSOX1, ANXA2, CHI3L1, MMP3, VASN, EFEMP2, ALDOA, IGFBP3, HNRNPA1, CST3, C1S, FLNA, PPIB, C3, BGN, THBS1, TIMP1, IGFBP6, HSP90B1, COL3A1, TXN, LGALS1, CALM2, MDH2, CCL2, INHBA, DCN, FBN1, CALR, C1R, TIMP2, PTX3, COL6A3, CXCL1, AEBP1, CFB, MMP1, LIF, LAMC1, SERPINE2, GSN, PLS3, COL6A2, SPARC, MMP2, IGFBP7, ACTB, SH3BGRL3, COL6A1, THBS2, CCL5, H4C1, HSPA5, VCL, TFPI2, CXCL3, CXCL6, TMSB10, COL1A1, NID1, GDI2, COL1A2, TNFRSF11B, FSTL1, TMSB4X, MIF, EIF4H, LTF, PFN1, H2BC21, PCOLCE, IGFBP4, NUCB1, IL6, ALB, FN1, VIM, CLSTN1, CXCL2, CFL1, PDIA3, COL12A1, YWHAZ, ANXA1, CTSA, IL11, ACTN4, LUM
